Paper: PMC11440027
Source: Rummagene, which extracts columns of genes from supplementary tables. Genes are given as human symbols even where the study used another organism, and not in the table's order.

Column: CAM4-13-e70263.nxml-TABLE_1-Gene_symbol
Genes (9): CFAP251, CXCL13, GBP5, HOXC13, MMP1, MMP10, MMP11, MMP3, PTHLH
